Gene lists read by software from the paper's tables and supplementary files (Rummagene). Names were converted to human gene symbols, whatever the organism studied; row order is not kept.

Genes (15): CCL2, CCL5, CXCL10, IL10, IL13, IL15, IL17A, IL1RN, IL2, IL4, IL5, IL6, IL7, IL9, VEGFA
Column: 1835836.f1.docx-0-Cytokine; 1835836.f1.docx-1-Cytokine_pg_mL; 1835836.f1.docx-2-Cytokine_pg_mL; 1835836.f1.docx-3-Cytokine_pg_mL
Caption: Supplementary Table 1: cytokine profile of all multiple myeloma (MM) patients and healthy volunteers. Data are presented as median values and 25% and 75% ranges, and as p values from Mann-Whitney's test. Bonferroni's correction was used and p values less than 0.0083 (0.05/6) were considered as significant. Compared to the controls, the MM patients demonstrated significantly higher serum levels of 14 cytokines: G-CSF, IL-1β, IL-4, IL-5, IL-6, IL-8, IL-9, IL-10, IL-15, IL-17A, IP-10, MIP-1α, MIP-1β, and RANTES. The levels of FGF basic, IFN-γ, IL-1ra, IL-7, PDGF-BB, and TNF-α were significantly decreased, and no significant difference was observed between the groups for eotaxin, GM-CSF, IL-2, IL-12, IL-13, VEGF, and MCP-1. Supplementary Table 2: cytokine levels according to gender, age, and ISS. Data are presented as median and IQR. No significant difference was found between cytokine levels with regard to sex. Significantly higher levels of IP-10 and TNF-α were found in patients older than 65 years compared to younger patients (p = 0.041 and p = 0.049, respectively). The levels of IL-1ra, IL-6, IL-8, G-CSF, IFN-γ, IP-10, MIP-1α, and TNF-α were higher in patients with ISS III than in those with ISS I/II. Only PDGF-BB was lower in ISS III (2335.89 pg/ml) than ISS I/II (3289.97 pg/ml, p = 0.049). Supplementary Table 3: cytokine levels according to CRAB symptoms. Data are presented as median and IQR. Patients with bone involvement displayed higher IL-1ra (98.94 pg/ml) than those without (84.44 pg/ml, p = 0.045). The level of IL-8 was higher in patients with bone involvement (10.01 pg/ml) than in those without bone involvement (6.80 pg/ml; p = 0.040). MCP-1 level was higher in patients with anemia (28.21 pg/ml) than in those without (23.53 pg/ml; p = 0.016). Patients with renal insufficiency (creatinine ≥ 2 mg/dl) demonstrated significantly higher levels of IL-8, MIP-1α, and TNF-α than patients without renal insufficiency (creatinine < 2 mg/dl) (p = 0.027, p = 0.013, and p = 0.020, respectively). Hypercalcemia (calcium level ≥ 2.75 mmol/l) demonstrated a significantly higher level of MIP-1α (3.57 pg/ml) than those with a normal calcium level (2.13 pg/ml) (p = 0.023). Supplementary Table 4: cytokine levels according to response to treatment with bortezomib-based regimens. Data are presented as median and IQR. The level of MIP-1α was higher in patients who achieved CR (3.25 pg/ml) than in those who achieved a response less than CR (2.07 pg/ml, p = 0.037). MIP-1β levels were lower in patients with at least VGPR than in those with less than VGPR (p = 0.022). The concentration of IL-9 was also lower in patients with at least VGPR (457.36 pg/ml) than in those with less than VGPR (494.25 pg/ml, p = 0.045)  Click here for additional data file

Genes (16): CCL2, CCL5, CXCL10, IL10, IL13, IL15, IL17A, IL1B, IL1RN, IL2, IL4, IL5, IL6, IL7, IL9, VEGFA
Column: MI2020-1835836.nxml--Cytokine
Caption: The cytokine profiles of the participants are summarized in **Table 2**  Cytokine profile of multiple myeloma (MM) patients and healthy volunteers. Data are presented as median values and 25% and 75% ranges, and as p values from global Kruskal-Wallis's test and post hoc comparisons (Mann-Whitney's tests, if the p value of the global test is significant). When post hoc tests were used with Bonferroni's correction, p values less than 0.0083 (0.05/6) were considered as significant. p∗:pvalues from MM patients who were profiled using Kruskal-Wallis's test onlyN1 vs. N2FGF basicEotaxinG-CSFGM-CSFIFN-γIL-1βIL-1raIL-2IL-4IL-5IL-6IL-7IL-8IL-9IL-10IL-12 (p70)IL-13IL-15IL-17AIP-10MIP-1αMIP-1βPDGF-BBRANTESTNF-αVEGFMCP-1

Paper: PMC7294367
